Paper: PMC6390598
Source: Rummagene, which extracts columns of genes from supplementary tables. Genes are given as human symbols even where the study used another organism, and not in the table's order.

Column: 12885_2019_5374_MOESM2_ESM.xlsx-Table_S1-Unnamed_1
Caption: ILM, which was designed to identify somatic variants in 47 cancer-related genes (Additional file **2**)  Table S1. ClearSeq Cancer Panel Gene List. (XLSX 10 kb)
Genes (12): ABL1, AKT1, ALK, AR, ATM, BRAF, CDKN2A, CSF1R, CTNNB1, EGFR, ERBB2, ERBB4

Column: 12885_2019_5374_MOESM2_ESM.xlsx-Table_S1-Unnamed_3
Caption: ILM, which was designed to identify somatic variants in 47 cancer-related genes (Additional file **2**)  Table S1. ClearSeq Cancer Panel Gene List. (XLSX 10 kb)
Genes (12): FANCA, FANCC, FANCF, FANCG, FGFR1, FGFR2, FGFR3, FLT3, HRAS, IDH1, IDH2, JAK2

Column: 12885_2019_5374_MOESM2_ESM.xlsx-Table_S1-Unnamed_5
Caption: ILM, which was designed to identify somatic variants in 47 cancer-related genes (Additional file **2**)  Table S1. ClearSeq Cancer Panel Gene List. (XLSX 10 kb)
Genes (12): JAK3, KIT, KRAS, MAP2K1, MAP2K2, MAP2K4, MET, NOTCH1, NPM1, NRAS, PDGFRA, PIK3CA

Column: 12885_2019_5374_MOESM2_ESM.xlsx-Table_S1-Unnamed_7
Caption: ILM, which was designed to identify somatic variants in 47 cancer-related genes (Additional file **2**)  Table S1. ClearSeq Cancer Panel Gene List. (XLSX 10 kb)
Genes (11): PIK3R1, PTEN, RET, RUNX1, SMAD4, SMO, SRC, STK11, TP53, VHL, WT1
